Paper: PMC11255036
Gene lists read by software from the paper's tables and supplementary files (Rummagene). Names were converted to human gene symbols, whatever the organism studied; row order is not kept.

Column: 10534_2024_Article_592.nxml-Table_1-Strain
Genes (7): F3, F8, F9, F7, F2, F5, ATP5PF
